Paper: PMC9406067
Gene lists read by software from the paper's tables and supplementary files (Rummagene). Names were converted to human gene symbols, whatever the organism studied; row order is not kept.

Column: biomedicines-10-02039.nxml--Gene
Caption: genetic findings on HS and its syndromic forms, all characterized by great genetic heterogeneity (**Table 1**)  Summary of genetic changes involved in all forms of HSNCSTNSyndromic HSFamilialPSENENFamilial syndromic HSHS + DDDPSTPIP1Sporadic syndromic HSMEFVSporadic syndromic HS + FMFNLRP3NOD2MPONLRC4OTULINATP2A2FGFR2GJB2Sporadic KID + HSIL1RNKRT6OCRL1POFUT1
Genes (16): ATP2A2 FGFR2 GJB2 IL1RN KRT72 MEFV MPO NCSTN NLRC4 NLRP3 NOD2 OCRL OTULIN POFUT1 PSENEN PSTPIP1
